Paper: PMC7670174
Gene lists read by software from the paper's tables and supplementary files (Rummagene). Names were converted to human gene symbols, whatever the organism studied; row order is not kept.

Column: dmso-13-4311.nxml--Unnamed_10
Caption: 4.10 X 10−7 as well as IRX3 in pancreas (P-value = 4.30 X 10−6) (**Table 3**)  eQTLs of GWAS Variants for Obesity TraitsnaALKAL2GAPVD1PRPS1P2FTOIRX3NID2
Genes (5): ALKAL2, NID2, FTO, GAPVD1, IRX3
